Paper: PMC11446443 (part 1 of 2)
Source: Rummagene, which extracts columns of genes from supplementary tables. Genes are given as human symbols even where the study used another organism, and not in the table's order.

Column: pone.0298472.s001.xlsx-Table_S2-Gene
Genes (372): SNRPD2, SDCBP, CYBA, IQGAP1, RPL18A, RPS21, GADD45GIP1, RPL8, PSMB2, GZMH, HNRNPK, RPL32, S100A4, NAP1L1, RPS19, HNRNPC, JAK1, HNRNPA3, LGALS1, PFDN5, PDCD4, BCAP31, PPP2R5C, RPL13A, SRSF11, EWSR1, RAD21, HLA-DPB1, ARL4C, HSPE1, ITGAL, TAPBP, MDM4, CLK1, CDC42SE2, AIMP1, FLNA, TNFAIP3, RPL13, LTN1, ACTG1, RPL10, NPM1, CDC42, RPL34, RPL6, ANKRD36C, CD69, HLA-A, RPS16, EML4, CD48, SH3BGRL3, HERC1, MIF, CLEC2D, GTF3A, RPL4, RPL5, SF3B1, PPP1R12A, RHOA, RPL26, RPLP0, EEF1A1, CD2, RPS12, TRNP1, UBC, RABAC1, PCNX1, LCK, FAU, RPL37A, ARID4B, PSME2, WIPF1, TMSB10, ARHGDIB, CD3D, MORF4L1, OGA, CNOT6L, ATP5MG, COX5B, DUSP2, CLIC1, ETS1, NCOR1, CCSER2, TCF25, RPL10A, PRPF40A, ELOC, MAP3K2, RPS5, H3-3B, HINT1, NOC3L, SRGN, GOLGA7, RAP1B, CLPTM1L, RPS8, AHNAK, SET, RPL11, BTN3A2, CD8A, FTH1, CFL1, CHD1, RPS13, TXNIP, EIF4G2, CCND2, CD44, IFI16, ATP1B3, TMSB4X, RPL23, BTG1, PPIB, ARPC2, PHF3, MACF1, PSMA1, RO60, SLC38A1, TMED4, UTRN, UBE2D3, HNRNPL, BCL11B, YBX1, RPL37, RPS15, PLEK, NACA, RPL35, HMGB1, PFN1, COX6C, HERPUD1, HP1BP3, HLA-C, ANKRD12, B4GALT1, IKZF3, DDX6, GLS, RNF213, EIF1, RPS10, CD8B, AKAP9, RPL36, RPS6, GZMB, RACK1, RESF1, FUBP1, SYNE1, PNN, CCNL1, MATR3, CIRBP, NIN, RPL31, MYL6, RBM39, RPL7A, CMC1, NKTR, RPL36AL, RPL23A, RPS18, HNRNPD, NDUFB8, KMT2E, PTMA, CFLAR, SERF2, KPNB1, NDUFA12, UQCR10, RPS14, IFITM1, CCL5, TLE4, CST7, GOLGB1, NDUFB2, UBA52, PPDPF, RPS17, FYB1, RPS20, ZFP36L2, SCAF11, DNAJA1, COMMD6, ANKRD36, H1-4, LY6E, HLA-E, RPL19, GAPDH, HMGB2, CALM1, ACTR2, WNK1, PAIP2, RPL27A, RPLP1, IFI6, H4C3, EVL, RIPOR2, EIF5A, YWHAB, FGFBP2, HNRNPH1, ITM2B, SSR4, SSR1, NR4A2, PTPRC, HNRNPA2B1, SON, DDX5, FUS, U2SURP, LSM14A, PTP4A2, CD63, RPL24, CWF19L2, EIF4B, COX7B, ITGA4, CD96, HLA-B, NFKBIA, TCF7, TSPO, PRMT1, RPL35A, HLA-F, RPL15, SPPL2A, RPS24, RPS4X, MYH9, SYNE2, PRRC2C, RPS28, RPL3, CALR, STK17A, CYTH1, FTL, RBM25, ANAPC16, RPS11, TMA7, RPL17, LRRFIP1, RPS29, NDUFA13, TMBIM6, ATP5F1E, IRF1, SARAF, TIAL1, ANXA6, SMCHD1, HCST, RPLP2, RPS3, JUNB, SKP1, ARGLU1, ACTB, MYCBP2, BPTF, EEF1D, RPS27A, SUB1, VPS13C, PNRC1, IL32, RPL27, PDCL3, BCLAF1, RPL38, RPS4Y1, PSME1, PPP1CA, UBE2D2, USP15, MCOLN2, SRSF2, LCP1, TPT1, CD74, RPL39, PIK3R1, CELF2, GNLY, RPL12, NUCKS1, CNBP, PYHIN1, RPL41, GCC2, RPL36A, PARP8, RPS23, MBNL1, RB1CC1, CTSC, PABPC1, CD52, PTPRCAP, PSMA7, RPS9, RPL28, MARCHF6, KLF6, MYL12A, RUNX3, UBB, NIPBL, RPS27, B2M, HNRNPDL, HSP90B1, RBM3, CDC42SE1, DAZAP2, NKG7, GNAS, TIGIT, NOP53, YWHAZ, SRRM2, DUSP1, TLE5, C9orf78, HSP90AA1, EIF3E, RPS2, VIM, PCBP2, S100A6, KLRK1, FOS, GUK1, RPS25, TPM3, EPB41, AKAP13, ADAR, STK4, HNRNPA1, BUB3, ANXA1, CCL4, RPL30, SMARCA5, GABARAP

Column: pone.0298472.s001.xlsx-Table_S3-Gene
Genes (543): PNRC2, SERP1, EIF4A2, RPL30, TTN, COX5B, ZFC3H1, FYN, ATP5PF, CST7, HSP90AA1, CD3D, RPL10, PRP4K, RPL39, RPS21, EPB41, NOP10, USP15, S100A4, DOCK11, RPS3, CLK1, PTP4A2, RAD21, HP1BP3, CLEC2D, DDIT4, DUSP1, IKZF3, PHF3, TLE4, EIF4A1, ATM, HSP90B1, FRYL, RPL34, RPL18A, MBNL1, PIK3R1, ARHGAP25, CALR, RPL27A, CMC1, ZNF207, ARGLU1, RPL37A, RPL41, PVRIG, TNRC6B, RPL35, CNOT6L, HLA-A, NR4A2, RB1CC1, GADD45GIP1, SRSF2, RBM25, GTF3A, MYL6, HNRNPK, ANKRD44, PDIA3, C11orf58, RPS15, BPTF, SRRM1, BROX, EIF4G2, TRAF3IP3, ACTR3, RPL12, GPATCH8, WASF2, RPL19, NOC3L, TMSB10, RIPOR2, TPM3, EIF5A, CAP1, EIF1, TAX1BP1, ATP5MG, CDK12, BCLAF1, ABRACL, DEK, TMED4, LCK, CELF2, ATP6V0E1, HNRNPDL, CARD16, CDC42SE2, MATR3, NIPBL, GCC2, RPL15, SMC4, HSPE1, NPM1, PSMA4, MYCBP2, EMC4, HLA-DRB1, RPS2, ZFP36L1, ATP11B, WSB1, RPS23, CD48, CYRIB, PPIB, CD63, ITGAL, YWHAZ, CCNL1, ANXA6, TOB1, PRRC2C, COX6C, RASAL3, BCL11B, PYHIN1, GNAS, RPS27A, PSMD6, MDM4, FAU, DDX5, ARHGAP30, ZBTB7A, CLIC3, SET, CCL5, SRSF11, RPL35A, UBA52, ATP1B3, PAIP2, ADD3, U2SURP, FTL, TNFRSF1B, B4GALT1, RPLP0, CD44, SMARCA5, ATP5F1E, ARL6IP1, EZR, RBM39, NISCH, ELOC, NDUFA6, RPS9, BCAP31, HMGB2, RPS10, PARP14, CIRBP, ATXN1, KLF6, HMGB1, UQCR10, ETS1, USP34, B2M, AKAP13, TAPBP, TMX4, TSPO, GHITM, ZKSCAN1, PHIP, RPL6, OST4, ESCO1, RPS24, UBC, XAF1, TMBIM6, YBX1, SOD1, PLEK, SH3BGRL3, RPLP1, HLA-F, DDX21, SRRM2, MBP, SMG1, SKP1, SSR4, GZMB, TUBB, NKTR, IQGAP1, PARP8, HNRNPA1, HERC1, RGS1, TARP, GUK1, COX7A2, IRF3, CD52, RPL4, CYBA, HNRNPC, SUN2, TRA2A, SPPL2A, RSU1, ACTB, PNRC1, RPL36A, DOCK2, HLA-C, NIN, SMC3, SCAF11, MORF4L1, MIF, S100A6, GZMH, HLA-E, GNLY, RHOA, ZC3HAV1, AHNAK, ANKRD12, SNRPB, EWSR1, TUBGCP6, GSPT1, LSM14A, SMCHD1, LRRFIP1, BLTP1, PABPC1, UBE2D2, RPS29, PLAC8, PSMA7, PUM2, NDUFA13, PTPRC, ENO1, CD69, DUSP2, CD37, RPL31, RASA2, PPDPF, ID2, CD8B, SELENOK, LGALS1, ATP5F1D, SNRPD2, RPS13, PFN1, RPL18, NKG7, UHRF2, ANKRD36, PSAP, MPHOSPH8, SF3B1, SRGN, HNRNPL, H1-4, RPL37, SRP14, EFHD2, IFI16, CCNI, RBM8A, CDV3, NUCB2, STK39, RACK1, DDX6, RPS27, RPL28, PSME2, RPL23, ARID4B, RPS6, JAK1, PPP1R12A, SPTBN1, TRNP1, COMMD6, RBM3, FXYD5, ARHGAP1, ZFP36L2, RPS18, H3-3B, CD2, IGF2R, HLA-B, STK17A, EGR1, NDUFB8, CEP78, GOLGB1, RPS14, HSP90AB1, BOD1L1, ITM2B, SRSF10, PSMA1, EIF4G3, CLIC1, XPO1, DHRS7, CCND2, YME1L1, CCL4, FGFBP2, SKIC3, DDX3Y, FTH1, ACTR2, CFLAR, CD96, CHD1, EIF4B, CHMP1B, RPL36, CALM1, SERF2, VPS13C, JMJD1C, RPL36AL, SON, EVL, PSME1, UTRN, TTC3, BTG1, RPL13, RPL17, DAZAP2, PTPRCAP, LSM7, GOLM2, ITGA4, RUNX3, PDCD4, RNF213, HLA-DPA1, KPNB1, RPL5, SLC38A1, ANKRD11, MCOLN2, RPS20, SAT1, NHERF1, RESF1, ARL4C, GOLGA7, NDUFA12, POMP, GRK2, RPL23A, ASH1L, TNFAIP3, MAP3K2, RABAC1, ANKRD36C, AKAP9, ARPC2, RPL10A, NFKBIA, DDX17, RAP1B, FUS, MCL1, CITED2, EMB, NUCKS1, SRSF5, SF3B6, RPL24, CIAO1, TCF7, GLS, ZEB2, PSMB6, APOBEC3F, HINT1, JUN, FOS, SETX, ISG20, PRPF40A, HCST, SLAMF7, CDC42, PFDN5, RPL13A, GAPDH, NACA, TRAM1, IL32, FLNA, RPS11, TPI1, CD8A, EIF3E, RPS4Y1, CLPTM1L, IRF1, ATP5MF, RPS5, EML4, BTN3A2, CYLD, CYTH1, GABARAP, STK4, RPLP2, WIPF1, GOLGA4, RPL3, CANX, TMOD3, RPS16, UBB, PRMT1, ANXA1, CTSC, LY6E, NCOR1, NDUFA3, ARB2A, JUNB, NAP1L1, CD3E, RPL7A, RPL38, ARHGDIB, RO60, MARCHF6, ITM2A, EEF1A1, C9orf78, KLRK1, HNRNPA3, RPL32, ATF7IP, MYL12A, PRKCB, RAP2B, ADAR, PSMB4, CWF19L2, CTSS, PPP2R5C, PNN, APRT, EEF1D, WNK1, HNRNPH1, CNBP, LIME1, IFI6, ATP5PO, NDE1, NOP53, RPS17, SYNE2, COX7B, LCP1, PCBP2, GZMA, CDC42SE1, RPL27, KMT2E, VIM, UBL5, MACF1, ANAPC16, SARAF, H1-10, TRMT112, RPS25, HNRNPA2B1, PRF1, RPL22, CCSER2, CHD2, PCNX1, UBXN7, RPL26, RPS4X, ARPP19, PLEKHA2, HNRNPR, FYB1, OGA, UBE2D3, SUB1, PTMA, RPS28, COPE, RPS8, TLE5, RPL8, IFITM1, PSMB9, TMSB4X, SYNE1, RPS12, TPT1, ACTG1, EMP3, HLA-DPB1, SFPQ, COPB1, CD74, DYRK1A, BBX, EPC1, RPL11, CFL1, YWHAB, TXNIP, LSP1, HOPX, TCF25, ZFAND5, NDUFB2, BUB3, TMA7, RPS19, H4C3

Column: pone.0298472.s001.xlsx-Table_S4-Gene
Genes (201): ZFP36L2, TMSB4X, KMT2E, RPL30, RPL35, DDX6, RPL27A, RPS2, CST7, RPL6, RPS25, BOD1L1, NPM1, ZBTB1, IFITM1, TNFAIP3, RPL13, HLA-C, SAT1, RPS19, CD8A, HBB, EML4, PRP4K, KLF6, RPS14, NKTR, CD69, COX4I1, NOC3L, HNRNPH1, SMCHD1, RPL39, RPL15, BTG1, HSP90AA1, ANXA1, NKG7, RPLP1, SYNE2, HLA-A, UBB, TMSB10, UTRN, RPS4Y1, EIF1, RPL38, NACA, RPL26, RNF213, RPL11, RPS17, EIF4G2, PSME2, RPS9, ATF7IP, RPL17, ATP5F1E, RPS6, STK4, GNLY, IFI6, LCP1, IL32, B2M, CALM1, RPS18, TPT1, TNFRSF1B, DUSP2, LRRFIP1, RPS8, SRSF11, RPL23, KPNB1, CDC42SE1, RPS5, RBM39, H3-3B, PFN1, HSP90AB1, RPL31, GZMH, CCL4, HNRNPA2B1, PTPRC, CYBA, UBA52, COX6C, FOS, SERF2, SARAF, ACTG1, APRT, LYZ, RPS27A, PNRC1, NAP1L1, MDM4, ELOC, RPL5, RPS4X, RPL13A, RAD21, RPL35A, RPLP2, ARL4C, RPL4, SLC38A1, VIM, RPS21, ARHGDIB, NR4A2, CD63, LY6E, TPM3, JUN, SUB1, RPL37A, YWHAZ, EIF4G3, RPL27, ETS1, PSMA7, CCL5, CCSER2, IKZF3, NUCKS1, NDUFA13, MBNL1, RPL28, ANKRD12, GAPDH, HNRNPL, UBXN7, RPS12, ARPC2, JMJD1C, AKAP9, RPL32, FTL, EEF1D, SRGN, SPPL2A, TXNIP, CD52, LIME1, DAZAP2, TAPBP, BCLAF1, TLE4, BUB3, RPL36A, NDUFB8, ATP5MG, HLA-E, MYL6, CNOT6L, CD74, RPL36, JUNB, CLPTM1L, SH3BGRL3, RPL36AL, FYB1, RPS11, MIF, HSP90B1, RPS15, RPS20, RPL10, RACK1, RPL37, RPL8, CDC42, RPS3, PPP2R5C, RPS16, PTMA, HERC1, PABPC1, HLA-B, PIK3R1, RPL34, RPS27, GZMB, RPL19, RPS29, IRF1, B4GALT1, CFL1, CCNL1, CDC42SE2, TAX1BP1, CD44, H4C3, ACTB, CD3D, RPL12, RPS24, EEF1A1

Column: pone.0298472.s001.xlsx-Table_S8-Gene
Genes (491): GNG2, XAF1, H3-3B, ARL6IP1, GADD45GIP1, RPL17, AKAP9, TSC22D3, SRRM2, UBR2, RHOF, SET, SAMHD1, PUM2, ARRDC3, PWP1, NKTR, NIN, RBM27, PCBP2, CORO1A, ARL6IP4, OST4, HLA-C, SNRPD2, SRSF2, TERF2IP, ID2, APRT, CAP1, ZNF292, HNRNPDL, CFLAR, CWC15, S100A10, GZMH, RPL27, GNAS, GSTK1, OGA, RPS14, ARHGEF1, UCP2, BUB3, CALM1, SF1, GNAI2, RBL2, HLA-DRB1, POP7, HNRNPA2B1, PSMB4, FUS, CDC42SE1, EMP3, DNAJB9, MRPL57, TRAM1, CALR, ATP5F1D, UTRN, RPS12, RPS20, LSP1, TGFB1, RPS3, TBC1D10C, IFI6, CD3D, RAP2B, RPS4Y1, UQCRB, HSP90AA1, BDP1, EML4, DDIT4, KLF6, UBA52, SUN2, PSIP1, KLF2, YBX1, RPS6, RPL36, GNB1, PRP4K, RPS10, C9orf78, RPL5, AKAP13, SMC5, JUND, NDUFC2, HNRNPL, CDC42SE2, BTG1, SCAND1, SUB1, BCLAF1, RPL22, YWHAZ, ANXA1, RSU1, RBFOX2, CD8B, PSMB2, SLAMF7, RPL37, RBM3, XRCC5, CRIP1, PTP4A2, CD96, CCL4, ITGA4, SH3BGRL3, KTN1, CYBA, CCSER2, ATRX, PSME1, PMAIP1, FNBP1, SRSF5, MYL12B, EZR, NR3C1, NEDD8, IQGAP1, COMMD6, UQCR10, RPS13, RPL14, NPM1, HSP90AB1, SAP18, TPM3, TMBIM6, HLA-E, PFDN5, HNRNPM, MLLT6, MTF2, TPT1, RPL10, RPS29, RPS8, PTPRC, ANAPC16, HCLS1, RPS18, RPL10A, RPLP1, RPS25, MZT2B, RPS2, RPS9, ANKRD12, CUTA, PTMA, PPDPF, ARPC1B, ACTG1, ZC3H13, RPL38, ZFP36L2, EEF1A1, TMA7, MAP3K12, PSMA7, CAPZB, UBC, RPL32, TLE5, HMGB1, PABPC1, LAPTM5, RPL23, COX7A2, MYL6, RPS6KA3, WIPF1, CNOT6L, DCTN3, EEF1D, TRIR, RPLP0, RPS27, ANXA2, FGFBP2, GZMB, PRKCH, CSDE1, CAPN2, RPS27A, RPS21, RESF1, LCP1, ITM2B, HSPA5, TLN1, ISG20, STK4, RPL12, RPL18A, ATP5ME, STK17B, GOLGA4, PFN1, RPL31, RPL23A, RPS16, ARPC2, RPL18, PTGES3, SON, TES, LSM14A, RPL8, CEP350, DAZAP2, FTL, TMSB4X, IQGAP2, RPL34, SYNE2, RPS19, PPP2R5C, CLK3, CIRBP, RPL6, PSMB9, CD48, ARL4C, OAZ1, SERF2, HLA-B, DNAJB1, CELF2, PSMB8, RACK1, CYFIP2, DDX6, PPIB, RPL39, SKP1, SEC11C, CLPTM1L, PTBP3, SF3B1, VIM, JUNB, THOC2, IFI27L2, TLE4, RPL9, COX6C, SAMD3, EIF5A, SPN, RPS4X, COPE, AKNA, EEF2, PPP1CA, PPIG, GMFG, RPS28, CLEC2D, TNFAIP3, APMAP, PPP1R12A, HCST, IL2RG, MBNL1, NUFIP2, MYH9, CDC42, GIMAP7, LITAF, RPL28, PHIP, PRF1, RPL41, EFHD2, CST7, GNLY, ACTB, JUN, RPL35, SRP14, RPL13A, NCOR1, RPL15, MBP, KPNA5, GZMA, ACTN4, PRSS23, CBX3, JAK1, VMP1, KLRG1, GAPDH, RAD21, RABAC1, RPS3A, NKG7, KMT2E, C6orf62, PDIA3, DIP2A, PNISR, MACF1, MYL12A, RSL1D1, SRGN, FTH1, CD8A, RBM33, COPB1, RPL13, MDM4, GCC2, RPL11, RPL19, SFPQ, NSD1, DDX3X, SSR4, ELOB, STAT3, PNRC1, PIK3R1, TBCB, CFL1, CD74, BLTP1, NOP53, GLS, LCK, ATM, NDUFA13, TRAF3IP3, EEF1G, CLIC1, RPS11, PSMA1, ANKRD44, RPS15A, PIP4K2A, CALM3, COX6B1, ENC1, ADD3, S100A6, ZNF207, CCL5, EIF3I, TOB1, PRRC2C, ARPC5L, DOCK11, SETX, MCM8, S100A4, PRPF38B, DCAF7, RPS17, C11orf58, EIF5B, H4C3, ZBTB1, FYB1, NDUFA1, COX4I1, RPL3, ETS1, H1-3, CD52, DOCK2, RPS23, MAP3K8, RPL27A, HLA-A, RBM39, CITED2, TPR, DNAJC8, CXCR4, ARHGDIB, NUCLEOLIN, RPL37A, APOL6, LRRFIP1, ATP5F1E, ESCO1, CD63, USP14, U2SURP, EIF3A, CD44, SRP19, HNRNPK, TAOK3, ATXN7L3B, MARCHF6, IKZF1, VPS26A, COA1, RNF19A, FLNA, RPS5, DBI, UQCR11, MSN, DUSP2, KPNB1, EWSR1, RPLP2, MAPK1, NR4A2, RNF213, RPL30, PLAC8, UBB, RB1CC1, RPL29, IFITM1, DDX5, THEMIS, LBH, FYN, SYNE1, SF3B5, RPL26, H2AZ1, IFITM2, HNRNPH1, EIF3H, RPL36AL, PNN, CYCS, RPL36A, DECR1, HLA-F, RPL7A, HSP90B1, CD69, MATR3, RPL35A, NOC3L, TMSB10, ARF6, RPL4, CLEC2B, B2M, SPOCK2, SCAF11, RPS24, COXFA4, RPL24, NDUFA12, RABGAP1L, AHNAK, CNBP, EIF1, TAPBP, VPS13C, TXNIP, RO60, IL32, ZEB2, SMCHD1, SUMO2, MIF, RPS15, ACTR2, EVL, ENO1, SLC38A1, BCL11B, ATP5MF, DNTTIP2, ADAR, SYNCRIP, NACA, BIN2, GUK1, SMC4, CAST

Column: pone.0298472.s001.xlsx-Table_S9-Gene
Genes (360): RPL19, PPP1CA, PLEK, SUB1, BUB3, ACTR2, TGFB1, ROCK1, GCC2, PRMT1, C6orf62, ARPC2, NHERF1, UBC, TMSB4X, RPS9, ITM2B, TCIRG1, HMGB1, RPL35A, RPL10A, TXNIP, RPS11, RPS8, SKP1, RPS4Y1, EMB, SRP14, COX7A2, FGFBP2, GADD45GIP1, GNAS, CST7, XRCC5, RPL36, ADGRE5, JUND, EEF1B2, RPS2, MBP, HSP90AA1, FYN, CAPZA1, KMT2A, APOBEC3F, GAPDH, COX4I1, S100A6, PSMA1, HNRNPA2B1, RPL15, PYHIN1, RACK1, C1QBP, CALM1, TOB1, RPL11, RPS14, TPM3, CCNL1, ANKRD12, BTG1, HLA-A, ATM, RABAC1, FNBP1, RPL12, RPL10, RPS4X, TMSB10, TNRC6B, SMCHD1, CALR, RPL38, RPL4, JUNB, COX5B, PTP4A2, AHNAK, TSC22D3, ACTG1, KMT2E, COPB1, BTF3, SRSF7, CNBP, ZNF652, CD8A, RPL37A, MRFAP1L1, STK17B, CCL4, SPCS3, EMP3, PABPC1, EWSR1, PIP4K2A, PRP4K, RPS13, DDX5, RPS5, CLEC2D, EEF1G, COX6C, RPL36AL, PPP1R12A, LYST, CFLAR, RPS6, HNRNPUL1, DAZAP2, ATP5F1E, ANAPC16, RAD21, SLAMF7, RPS27A, SRRM2, FLNA, GMFG, EIF1, YME1L1, HLA-E, RPL37, PPP2R5C, PNRC1, GPATCH8, ZFP36L2, MCM8, HNRNPDL, ZEB2, IFITM2, HNRNPK, ARL6IP1, SRSF11, HLA-B, RSU1, SLC38A1, TOMM5, AKAP13, MYL12A, HSPA5, PTPRC, RPS3A, CNOT6L, MLLT6, DOCK2, RPL29, RPS10, COXFA4, LRRFIP1, SLTM, CAST, ISG20, RPS21, GIMAP7, PCBP2, RNF213, S100A4, EIF4A2, GZMB, EEF2, RPS15, CALM2, NACA, CEP350, GNLY, JAK1, UBA52, TLE5, RPS16, H3-3B, CDC42, ATP1B3, PTMA, HSP90AB1, RPL14, RPL8, RPS19, CD52, COX6B1, FUS, ITGA4, GZMH, RPLP0, SRSF2, MYL6, RPL13, NFKBIA, SH3BGRL3, ATRX, VIM, UCP2, CDC42SE2, NDUFA13, AKAP9, RPS20, RPS3, RPL31, RPL18A, NKG7, RPL28, UBB, TBCB, PSMA7, NAP1L1, RPS28, GUK1, CCSER2, RPL17, TRA2A, RPS18, TLN1, MAF, GZMA, TPT1, IKZF3, IL32, RPL30, CD2, RPL36A, ATP2B4, KLF6, SUN2, STK4, ACTB, SERF2, SET, PTPRCAP, DIAPH1, HCST, FRYL, B2M, MRPL57, PUM2, CCL5, NDUFB2, EIF5A, RPL32, CD8B, H4C3, CD96, RBM39, NUCLEOLIN, CD44, RPS27, SYNE2, NPM1, TMA7, RPS24, RPL34, CD63, RPL7A, PRSS23, GOLGA7, TRA2B, RPL23A, RPS12, DUSP2, RPS15A, RBL2, ITGAL, PDCD4, RPLP2, EEF1D, NCOR1, TRAF3IP3, SF3B1, RBFOX2, ST6GAL1, HINT1, EZR, CCND3, SCAF11, NLRC5, HNRNPH1, SNRPD2, LCK, BRWD1, NR4A2, BCL11B, CLIC1, FYB1, ETS1, RPL41, ANXA1, SAT1, SYNE1, EIF4G3, RPL13A, SAP18, LDHB, IFI6, RPS29, HADHA, TRIR, RPL27A, RBM3, RPL3, ARHGDIB, PSMB4, PPIA, RPS17, RPS25, HNRNPL, RPS23, PFN1, JUN, CFL1, RPL35, PARP8, HSP90B1, RPL27, TNFAIP3, IKZF1, CD3D, ZNF292, RPLP1, CYBA, OAZ1, CDC42SE1, CLPTM1L, UTRN, HMGB2, RPL5, FTL, ARL4C, RPL39, MBNL1, NDUFC2, TMEM123, HLA-C, RPL26, RESF1, YWHAZ, CRIP1, HLA-DPB1, PSME1, MSN, PRF1, EEF1A1, CD74, ADAR, IFITM1, RPL23, ANKRD11, NOC3L, TMBIM6, RPL6, TBC1D10C, LAPTM5, C11orf58, MATR3, TAPBP, BIN2, UQCR11, PPIB, NDUFB8, RAP1B, PHIP, ARF6

Column: pone.0298472.s001.xlsx-Table_S10-Gene
Genes (256): HLA-F, CHD2, PTMA, EIF5A, EIF1, CCNL1, CD2, SF3B1, RPS18, RPL6, NOP53, RACK1, RPL17, SCAF11, SF1, CD74, DDX3X, RPS5, EIF4G2, PNRC1, ARPC2, LSP1, UBC, LAPTM5, TNFAIP3, RPL10, CALM1, EEF1D, RPSA, RPL13A, PRRC2C, RPS12, RPS6, STK17B, ACTR3, ITGB2, RBM39, UBE2B, MBNL1, SUB1, CDC42, CLPTM1L, HLA-E, OAZ1, KLF6, DERL2, ABI1, ANKRD44, HSP90AA1, IL32, RPL23, ANKRD36C, NDUFA1, RPL26, SLC38A1, RNF213, PDCD4, AKAP9, EEF1A1, ETS1, VIM, RPL31, S100A4, CD8A, TPT1, RPL10A, PSME1, GOLGA7, RPL27A, PFN1, CXCR4, YBX1, LCP1, GOLGA4, RPL5, GZMB, NKG7, RPL22, SRGN, KLF2, NR4A2, RPS10, SET, RPL30, ATM, RPS9, PUM2, HADHA, YWHAZ, HLA-A, FAU, RPL4, RABAC1, ANKRD12, ARHGDIB, GNAS, NUCLEOLIN, IFI6, BBX, IFITM1, FTL, LGALS1, TOB1, RPS29, RPL38, MPHOSPH8, FGFBP2, TMSB4X, GZMM, PNISR, ITGA4, TMSB10, RPS16, JUND, HLA-B, NHERF1, RPL36, RPL35A, JUN, RPS4Y1, DUSP2, CALR, XRN1, ACTB, ZFP36L2, RPL11, SH3BGRL3, PSME2, ACTG1, LRRFIP1, CDC42SE1, ANAPC16, S100A6, CFL1, EIF3A, RPLP0, ARF6, CD52, RPL36AL, RPL37A, PPDPF, TMA7, B2M, HNRNPK, MATR3, H4C3, RPS20, RPL32, PPP2R5C, PIK3R1, JUNB, HBB, CD44, H3-3B, GUK1, PFDN5, HLA-C, CCL5, RPS27, TERF2IP, UBXN7, RPL41, SRSF7, C6orf62, TPR, RPL9, RPL12, JAK1, GNLY, RPL18, RPS3, SFPQ, RPS21, CENPC, SYNE2, SPOCK2, COPE, RPS15A, ID2, RPL8, NDUFB8, RPS11, EML4, RPL18A, PABPC1, ITM2B, TXNIP, SRSF2, DDX5, NPM1, RPLP1, RPL27, UTRN, NIN, RPS14, RPL13, RPL39, SNRPD2, RPL23A, RPLP2, RPS17, RPL19, RUNX3, HNRNPH1, CLIC1, RPL28, KMT2E, LITAF, TAPBP, HLA-DRB1, RPS2, SAP18, TSC22D3, RPS25, RPL15, CHD1, RBM3, MYL6, SRP14, NFKBIA, CCNI, RPS28, PSMA1, NOC3L, PRKCH, NDUFA13, RPS19, RPL37, FUS, HNRNPL, CYBA, NAP1L1, RPS23, BTG1, PTPRC, HNRNPA2B1, RPS24, RPL35, GZMH, NR3C1, UBA52, RPS13, ANXA1, RPL14, EEF1G, PSMA7, SUMO2, RPS8, COX6C, DAZAP2, RPL36A, RPL34, GCC2, RPS27A, EWSR1, CAPZA1
